Paper: PMC9795846
Source: Rummagene, which extracts columns of genes from supplementary tables. Genes are given as human symbols even where the study used another organism, and not in the table's order.

Column: Table_1.XLSX-Supplemental_Table_1-Information_of_Primer_Sequences_of_the_Genes_Used_for_qRT_PCR_Analysis
Caption: Information of primer sequences of the genes used for qRT–PCR analysis  Click here for additional data file
Genes (8): ANGPT2 APLN CTHRC1 GAPDH LOXL2 NUF2 SLC12A5 TROAP
